Paper: PMC8443772
Gene lists read by software from the paper's tables and supplementary files (Rummagene). Names were converted to human gene symbols, whatever the organism studied; row order is not kept.

Column: fphar-12-739644.nxml--Gene
Caption: primers were designed by using oligo v6.6 software. The primer sequences were shown in **Table 3**  PrimersCHOPTXNIPNLRP3caspase-1GAPDH
Genes (5): CASP1, DDIT3, GAPDH, NLRP3, TXNIP
